Paper: PMC10361327
Gene lists read by software from the paper's tables and supplementary files (Rummagene). Names were converted to human gene symbols, whatever the organism studied; row order is not kept.

Column: mmc1.docx-0-BM-MSC_immunophenotyping
Caption: Multimedia component 1
Genes (9): CD34, NCAM1, PTPRC, THY1, CD14, CCR7, CD8A, NT5E, CD4

Column: mmc1.docx-1-Gene_symbol
Caption: Multimedia component 1
Genes (14): IL1B, IL12A, TNF, IL6, TGFB2, IL10, TGFB1, GAPDH, PAX3, MYF5, IFNG, IL4, MYH2, MYF6
